Paper: PMC8486213 (part 3 of 18)
Gene lists read by software from the paper's tables and supplementary files (Rummagene). Names were converted to human gene symbols, whatever the organism studied; row order is not kept.

Column: CAS-112-4377-s001.xlsx-Supplementary_Table_8-Unnamed_12
Caption: Research [JFCR]. Clinical information of samples analyzed in this study is shown in Table **[Link]**  Supplementary Material  Click here for additional data file
Genes (730): ABAT, ABCA10, ABCA2, ABCC3, ACAA2, ACADVL, ACAT2, ACE, ACER2, ACHE, ACIN1, ACOX1, ACOX3, ACSL6, ACTC1, ADCY3, ADCY4, ADCY5, ADCY6, ADCY7, ADH1B, ADH4, ADIPOR2, ADRA2A, ADRA2B, ADRB1, AGA, AGER, AGO1, AGPS, AKR1C3, AKT1, AKT2, ALDH2, ALPI, ANAPC1, ANAPC11, ANAPC7, AOC3, AP1B1, AP1G1, AP1S1, APOA1, APOA5, APOC2, APRT, AQP10, ARAF, ARF1, ARF3, ARHGEF18, ARHGEF9, ARRB1, ARSF, ASL, ASNS, ATG4B, ATG7, ATP1A1, ATP1A2, ATP2A3, ATP5MC1, ATP6V0A1, ATP6V1A, ATP6V1B2, ATP6V1G2, ATP8A1, ATR, AUH, AXIN1, B4GALT3, B4GALT4, B4GALT7, BAD, BCL2, BCL6, BCR, BGN, BLVRA, BMP1, BMP2, BRAF, BUB1B, BUB3, C1QC, C3, CA9, CALM1, CALM3, CALR, CANX, CASP1, CASP6, CASP9, CCL27, CCL3, CCL5, CCNB2, CCR7, CCT8, CD28, CD3E, CDC42, CDC6, CDH12, CDIPT, CDK1, CDK8, CDKN2D, CEP250, CERS6, CGB5, CHAT, CHKB, CHPF2, CHRNA1, CHRNE, CHRNG, CHST13, CHST6, CHUK, CKM, CLCA4, CLDN11, CLP1, CNOT3, CNTRL, COL4A2, COL4A3, COL4A5, COL5A2, COMP, COPE, COX7C, COX8C, CPSF3, CREB1, CREB3, CREBBP, CRH, CRHR1, CRLS1, CRTAM, CSGALNACT2, CSNK1E, CSTF3, CTF1, CTNND1, CTTN, CXCL3, CYC1, CYP11A1, CYP1A1, CYP21A2, CYP24A1, CYP27A1, CYP2B6, CYP2D6, CYP2R1, CYP39A1, CYP4A11, CYP4F2, CYP7A1, DBNL, DCC, DCTD, DCTN1, DCTN3, DDC, DDOST, DDX25, DDX42, DDX6, DEFA6, DEFB107A, DGKZ, DLL1, DPYS, DPYSL3, DPYSL4, DTX1, DUSP3, DUSP4, DUSP6, DUSP7, DYNLL1, E2F1, EBF1, EDEM1, EGF, EGFR, EHMT2, EIF1AX, EIF2AK2, EIF4E, EIF4G1, ELOC, ELOVL5, ELOVL6, EPHX1, ERBB2, ERCC2, ERCC3, ERCC6, ETV5, EXOSC1, EXOSC5, EXOSC6, EXOSC7, EXOSC8, EXT2, F12, F13A1, F5, F7, FABP6, FADD, FADS2, FAU, FBP1, FBXL3, FCER1A, FCER1G, FCGR1A, FCGR2C, FDFT1, FEN1, FFAR4, FGA, FGD2, FGF1, FGF10, FGF17, FGF18, FGF2, FGF20, FGF6, FGF8, FGF9, FGFR2, FH, FLNB, FN1, FOXA2, FUT3, FXYD2, FYN, FZD4, GABBR1, GABRA3, GABRB3, GABRG2, GALNT6, GAPDH, GAPDHS, GART, GCGR, GCKR, GCLM, GINS1, GINS4, GJB2, GJD4, GK2, GLS2, GMDS, GMPS, GNA14, GNAI1, GNAI2, GNAS, GNB1, GNB2, GNB3, GNB5, GNG11, GNG3, GNG4, GNG5, GNG7, GNGT1, GNGT2, GNMT, GNPNAT1, GNS, GP5, GP9, GPC1, GPC5, GPI, GRIA1, GRIN1, GRIN2D, GRK2, GRPEL2, GSK3B, GSTA2, GSTA5, GTF2A1, GTF2E1, GTF2F1, GTF2H1, GTF2H2, GTF2H3, GTF2H4, GUSB, GYPE, GYS2, H2AC8, H2AZ1, H2BC26, H2BC3, H3-3A, H3C14, HADHA, HEXB, HEYL, HK1, HK2, HLA-B, HLA-C, HLA-DRB1, HLA-F, HMG20B, HMGB1, HNF4A, HNF4G, HRAS, HRH4, HS2ST1, HSP90AA1, HTR1D, HTR6, IARS1, ICA1, ICAM1, IDH2, IDS, IFI27, IFNA1, IFNA16, IFNA2, IFNA7, IGF1R, IGFBP1, IKBKB, IL1B, IL3, IL3RA, IL4I1, IMPDH1, INPP5B, INS, IRAK1, IRAK2, IRS1, ITGA3, ITPR2, JAML, JMJD7-PLA2G4B, JUP, KCNA3, KCNG2, KCNK17, KDELR3, KIF2C, KIF4A, KIF5A, KLK3, KPNA1, KRAS, KYNU, L1CAM, LAT, LBP, LBR, LCK, LDLR, LEF1, LGMN, LIG4, LIMK1, LIMS3, LIPC, LPIN2, LSM10, LSM11, LYN, MAD2L1, MAF, MAML2, MAOA, MAP2K1, MAP2K2, MAP3K1, MAP3K20, MAPK10, MAPK3, MAPK9, MAT2A, MAVS, MBOAT4, MBOAT7, MCL1, MCM4, MCM5, MCM6, MCM7, MDH2, MEF2A, MEF2D, MGAT3, MIB2, MLH1, MLPH, MLST8, MMP2, MMP7, MMUT, MNAT1, MOB1A, MPI, MS4A2, MTHFD1L, MTMR4, MUC15, MUC5AC, MYBPC1, MYC, MYL4, MYL7, MYLK, NAGA, NARS1, NCALD, NCAN, NCBP1, NCBP2, NCK1, NCOR2, NDC80, NEFL, NET1, NGF, NKX3-1, NLRP3, NME4, NME6, NMU, NOCT, NOD2, NOS1, NOS2, NOSIP, NQO1, NR5A2, NRG4, NT5C3A, NTN1, NTRK1, NUDC, NUDT12, NUP133, NUP188, NUP205, NUP210, NUP62, NUP88, NXF1, OAT, OGG1, OR52M1, ORC3, ORC4, OXCT1, P2RX4, P2RY12, P2RY4, P4HA2, PABPC1, PAH, PAK2, PAPSS1, PARS2, PCNA, PCSK2, PCSK6, PDCD1, PDCD1LG2, PDE1A, PDE3B, PDIA3, PDK4, PDP2, PDPK1, PER1, PEX11A, PEX19, PF4V1, PFKFB2, PHLDA1, PHLPP1, PHPT1, PHYH, PI4KB, PIGG, PIK3CA, PIK3CB, PIK3CD, PIK3R1, PIK3R3, PIWIL3, PLA2G1B, PLA2G2E, PLA2G4A, PLAUR, PLCB4, PLXNA2, PLXNA3, PMAIP1, PMEPA1, PML, PMS2, PMVK, PNPLA8, POLA2, POLD2, POLE3, POLR1A, POLR1D, POLR2C, POLR2E, POLR2F, POLR2H, POLR2I, POLR2J, POLR2K, POLR3GL, POLR3K, PPARGC1B, PPP1CA, PPP1R15A, PPP2CA, PPP2CB, PPP2R1A, PPP2R5A, PPP2R5B, PPP3CA, PPP3CC, PPP3R2, PPT1, PRDX5, PRELP, PRIM2, PRKAA2, PRKACA, PRKACG, PRKAG3, PRKCA, PRKCB, PRKDC, PROS1, PROZ, PRPF19, PSEN2, PSMA1, PSMA2, PSMA3, PSMA4, PSMA5, PSMA6, PSMA7, PSMA8, PSMB1, PSMD14, PSMD7, PSME4, PTDSS1, PTGER3, PTK2B, PTPN6, PTPRC, PYGL, QPRT, RAB11FIP2, RACGAP1, RAD50, RAF1, RAP1A, RAP1B, RAPGEF4, RELA, RET, RFC3, RFC4, RFC5, RGS19, RHAG, RHOG, RICTOR, RIPK1, RIPK2, RIT2, RLN3, RNF41, RNPS1, ROCK1, RORA, RPA1, RPA3, RPS11, RPS27A, RPSA, RPTOR, RRH, RRM2B, RXRA, RYR2, SAA1, SAR1B, SARS2, SAT1, SCN2A, SCNN1B, SCP2, SDCCAG8, SDHB, SEC23A, SEC61G, SEMA6D, SERPINA1, SFN, SGMS2, SGO2, SH2B1, SHC1, SHMT1, SKAP2, SKI, SKIC3, SLC15A4, SLC16A7, SLC22A16, SLC25A6, SLC2A11, SLC30A5, SLC30A7, SLC35D2, SLC36A1, SLC40A1, SLC5A5, SLC5A6, SLC6A18, SLC6A9, SLC8A1, SLCO1A2, SLCO4A1, SMAD3, SMAD4, SMARCD3, SMG5, SNAP25, SOCS3, SOD1, SOS1, SOS2, SPAM1, SPCS1, SPCS3, SQSTM1, SRC, ST6GALNAC1, ST8SIA3, ST8SIA6, STAB2, STAG1, STAT5B, STX5, SULT2B1, SUMF1, SUMO1, SUN2, SYN3, TAB2, TAB3, TAGAP, TAP1, TAS1R2, TBCD, TBKBP1, TCF7L1, TFRC, TGFB1, THY1, TICAM1, TINF2, TJP2, TK2, TLN1, TMEM8B, TNFRSF21, TNFSF13B, TNRC6B, TOMM40L, TRAF6, TRIM25, TSHB, TUBB2B, TUBB4A, TXNL4A, TYK2, TYROBP, UGT1A1, UGT2A1, UGT2B28, ULK1, UNG, UPP1, USP1, USP8, UTS2, VAMP1, VAV1, VPS28, WASL, WNT2B, WNT3A, XBP1, XRCC1, XRN1

Column: CAS-112-4377-s001.xlsx-Supplementary_Table_8-Unnamed_13
Caption: Research [JFCR]. Clinical information of samples analyzed in this study is shown in Table **[Link]**  Supplementary Material  Click here for additional data file
Genes (700): ABCA3, ABCD3, ABCD4, ABLIM3, ACAA2, ACAT1, ACAT2, ACHE, ACOX3, ACTA2, ACTN1, ACTN4, ACY3, ADCY1, ADCY4, ADCY5, ADCY6, ADCY7, ADCY8, ADCY9, ADGRB1, ADH1A, ADH1B, ADH5, ADRA2B, ADRA2C, ADRB1, ADSS2, AGO2, AGTR2, AIM2, AKR1C3, AKR1D1, AKT1, AKT1S1, AKT2, ALAS1, ALDH6A1, ALDH9A1, ALG11, AMACR, AMPD1, ANAPC1, ANAPC10, ANAPC11, ANAPC5, AP1G1, AP2A1, AP2M1, AP2S1, AP3S1, APC2, APH1B, APOA2, APOC3, ARHGEF12, ARHGEF7, ARRB2, ARSI, ARSJ, ASNS, ATF3, ATP1A3, ATP2A3, ATP5ME, ATP6V0B, ATP6V0C, ATP6V1B1, ATP6V1G2, B3GAT3, B4GALT2, BAAT, BANF1, BCAN, BCL2L1, BCL7A, BID, BLM, BLVRB, BMPR1A, BRAF, BUD23, C1S, C4A, CA12, CACNA1A, CACNG8, CALM2, CALR, CAMK2A, CAPZA1, CASP7, CAVIN1, CCL27, CCL4, CCND2, CCR8, CD200R1, CD3D, CD3G, CD47, CD96, CDC25C, CDC37, CDH1, CDH13, CDK1, CDK9, CDKN2A, CEP43, CERS3, CETN2, CFI, CFL1, CGB8, CHMP5, CHRM1, CHRM3, CHRNA2, CHRNA6, CHRNG, CHST12, CHST14, CHST15, CHST4, CKMT1B, CLOCK, CNOT4, COASY, COL4A4, COL4A6, COL6A1, COX8A, CPSF1, CPSF2, CPT1A, CREBBP, CRHR2, CRIPTO, CS, CSTF1, CTSB, CTSS, CTSW, CUBN, CUL1, CXADR, CXCL8, CYCS, CYP1A2, CYP24A1, CYP27B1, CYP2C18, CYP2C19, CYP2E1, CYP51A1, CYSLTR1, DAD1, DARS2, DBF4, DBP, DCP1A, DCP2, DCTN2, DCTN3, DDB2, DDIT3, DDX11, DECR1, DEFB1, DEFB108B, DFFA, DGUOK, DHDDS, DKC1, DNM2, DPAGT1, DPM1, DPM3, DPP4, DPYSL5, DUSP3, DUSP4, DUSP6, DUSP7, DVL3, E2F2, EDEM1, EDN1, EGFR, EGR2, EHHADH, EIF2S1, EIF3D, EIF3K, EIF4EBP1, EIF4G1, ELK1, ELOB, ELOVL1, ELOVL7, EP300, EPB41L3, ERAP1, ERBB2, ERBB3, ERCC3, ETFA, ETFB, ETV6, EVL, EXOC3, EXOC6, EXOSC4, EXOSC6, EXOSC9, F11R, F13B, F8, FADD, FADS1, FADS2, FAM153A, FANCL, FBXL5, FCGR1A, FGB, FGD1, FGD4, FGF17, FGF19, FGF2, FGF20, FGF22, FGF3, FGF7, FGF9, FGFR1, FIG4, FKBP9, FMO4, FN1, FNTA, FOS, FOXO1, FPGS, FURIN, FUT2, FYN, FZD5, FZD8, GABRA1, GABRA4, GABRG2, GABRG3, GADD45G, GALNT5, GALNT9, GBE1, GBP4, GBP6, GCK, GFAP, GJA1, GJB3, GLA, GLUD1, GLUL, GNAI2, GNAI3, GNAS, GNB1, GNB2, GNB3, GNG10, GNG3, GNG4, GNG5, GNG7, GNGT1, GNGT2, GOT1, GPC2, GRB2, GRIA2, GRIN1, GRIN2A, GRK2, GRM1, GRP, GRPEL1, GSN, GSTA3, GSTZ1, GTF2B, GTF2E2, GTF2F2, GTF2H1, GTF2H2, GTF2H3, GTF2H4, GYPC, H2AC21, H2AC7, H2AC8, H2AZ1, H2BC26, H2BC5, H3-3B, HADH, HBEGF, HCK, HDAC1, HEXA, HGSNAT, HIF3A, HK1, HK2, HLA-C, HLA-DMB, HLA-DPA1, HLA-DRB3, HLA-G, HMGA1, HMGCL, HMOX1, HNF4G, HRAS, HS6ST2, HSPA5, HSPA8, HSPB8, HSPG2, HTR7, ICOS, IDH3A, IDUA, IFNA1, IFNA17, IFNA8, IFNG, IGF1R, IKBKB, IL13RA1, IL1B, IL1R1, IL2, IL2RB, IL3RA, IL4I1, IL5, IMPDH2, INHBE, INPP4A, INPP5A, INPP5D, INS, IRAG1, IRAK2, IRF9, ITGA2B, ITGA4, ITGA9, ITGB2, ITPR2, ITPR3, JAG1, JUP, KAT2B, KCNA4, KCNJ2, KCNK6, KCNV1, KERA, KIDINS220, KIF11, KIF5B, KLKB1, KPNB1, LARS1, LCK, LCLAT1, LCP2, LDHA, LEP, LIMK1, LIMK2, LIN37, LMAN1, LMNA, LPL, LRRC41, LSM6, LSS, MAFF, MAG, MAN2C1, MAP2K1, MAP2K2, MAP2K3, MAP2K4, MAP3K3, MAPK1, MAPK10, MAPK11, MAPK7, MAPKAPK3, MASP1, MAST3, MBD4, MCCC1, MCM5, MCM6, MCM7, MECOM, MEF2C, MGAM, MGLL, MGST2, MMP1, MMP8, MNAT1, MT-CO3, MTAP, MTHFD1, MTHFD1L, MTM1, MTMR1, MTOR, MUC6, MXI1, MYB, MYBPC2, MYF5, MYOM1, NCBP1, NCBP2, NCSTN, NEB, NEO1, NFKB2, NGEF, NKD1, NKX6-1, NMU, NMUR1, NNT, NOD1, NOS2, NOS3, NPFFR2, NR3C1, NR5A1, NRAS, NRG2, NRP1, NT5C1A, NT5C1B, NTN1, NTRK1, NUDT21, NUP107, NUP188, NUP210, NUP35, NUP42, NUP54, OGDH, OMD, OR52K1, OR52K2, ORC5, ORC6, OSBPL1A, P2RY14, P2RY6, PAK1, PAK4, PAPOLA, PAPSS2, PCCA, PCF11, PCNA, PCYT1A, PDE1A, PDE6A, PDP1, PDX1, PECR, PEDS1-UBE2V1, PFDN1, PFKFB3, PHYH, PI4K2B, PIAS1, PIGO, PIGZ, PIK3CB, PIK3R1, PLA2G1B, PLA2G2A, PLA2G2F, PLA2G5, PLA2G6, PLAAT3, PLAUR, PLBD1, PLCB1, PLCG1, PLIN2, PLK1, PLXNA3, PNP, POFUT1, POLA2, POLB, POLD3, POLD4, POLE, POLR1B, POLR1D, POLR2D, POLR2E, POLR2F, POLR2H, POLR2J, POLR2K, POLR2L, POLR3H, POT1, PPIA, PPM1A, PPP1CB, PPP2CB, PPP2R1A, PPP2R1B, PPP2R5B, PPP2R5C, PPP3CB, PPP3CC, PREX1, PRKAA2, PRKAB1, PRKACB, PRKAG2, PRKCA, PRKCB, PRKCD, PRKCG, PRKG2, PRL, PRM2, PROC, PRPF8, PSEN1, PSMA1, PSMA2, PSMA3, PSMA4, PSMA5, PSMA6, PSMA7, PSMB1, PSMB2, PSMD14, PSME4, PSPH, PSTPIP1, PTGER4, PTK2, PTPN6, PTPRM, PYCARD, PYGM, QTGAL, RAC2, RAD51, RAP1B, RAPGEF3, RARS2, RB1, RBCK1, RELA, RETSAT, RFC4, RGS19, RHEB, RHOA, RIPK1, RIT1, ROCK1, RPA1, RPA4, RPL13A, RPS12, RPS27A, RPS6KA6, RRM2B, RSAD2, RXFP2, RXRA, S100A12, SAV1, SC5D, SCN2B, SCNN1A, SDHD, SEC61A1, SEMA6D, SERPINE1, SF3A3, SGMS1, SGO1, SHC1, SHC4, SHMT1, SIKE1, SKIL, SLC22A6, SLC24A4, SLC25A17, SLC27A1, SLC27A5, SLC2A10, SLC2A12, SLC30A1, SLC35D1, SLC38A2, SLC39A4, SLC5A7, SLC6A11, SLC7A8, SLC8A3, SLC9A1, SLC9A6, SLCO3A1, SLIT1, SMAD4, SMAD7, SMARCD3, SMS, SMURF1, SOS1, SPDYC, SQSTM1, SRC, SRM, ST6GAL1, ST8SIA1, STAG2, STAM, STAT1, STIP1, STX1A, SULT1A2, SULT2A1, TAB2, TACR3, TAF4, TAS1R1, TBCE, TBL1X, TERF2IP, TGFA, TGFBR1, TH, THBS4, THY1, TIRAP, TKTL2, TLR3, TM7SF2, TNF, TNFRSF10B, TNFSF14, TPP1, TUBB4B, TUBGCP2, TXN, TYMS, UBA52, UGCG, UGT1A3, UGT1A9, UPB1, UXS1, VAMP1, VAMP2, VAMP3, VASP, VCAN, VEGFC, VPS37A, VWF, WNT11, WWTR1, XRCC6, YWHAB, ZMAT3, ZWINT

Column: CAS-112-4377-s001.xlsx-Supplementary_Table_8-Unnamed_14
Caption: Research [JFCR]. Clinical information of samples analyzed in this study is shown in Table **[Link]**  Supplementary Material  Click here for additional data file
Genes (680): ABCA3, ABCD1, ABCG4, ACAA2, ACAT1, ACO2, ACOX1, ACP1, ACSL6, ACSS1, ACTN1, ADCY2, ADCY3, ADCY4, ADCY6, ADCY7, ADCY8, ADH1B, ADH1C, ADHFE1, ADRB1, ADRB2, AGRN, AKR1B1, AKT2, AKT3, ALDH1A3, ALDH2, ALDH3A2, ALDH7A1, ALDOC, ALG14, AMN, AMPD2, ANAPC7, AP1S1, AP2A2, AP2M1, AP4E1, APC, APH1A, APOB, APOE, AQP3, ARF1, ARFGAP1, ARHGAP36, ARHGEF18, ARHGEF3, ARHGEF9, ARPC4, ARSG, ARSH, ASNS, ATF1, ATF4, ATG7, ATM, ATP12A, ATP1A3, ATP1B2, ATP5PF, ATP5PO, ATP6V0B, ATP6V1B2, ATP6V1C1, ATP6V1H, B2M, B3GALNT1, B3GALT4, B3GALT6, B3GAT1, B3GAT3, B4GALT6, B4GALT7, BAD, BCAT1, BCL9, BDH1, BET1, BIRC2, BMAL1, BMPR1B, BNIP1, BRAF, BRCA1, BTRC, C2, C4BPA, CA8, CACNG6, CALM3, CAMK2B, CAPZA2, CARD6, CASP3, CASP8, CAV1, CCR1, CCR5, CCR9, CD14, CD247, CD3E, CD3G, CD40, CD55, CD96, CDC25A, CDC42, CDH15, CDK6, CDKN1A, CDKN2B, CDT1, CEBPA, CEP250, CEP43, CERS2, CES2, CFB, CFLAR, CGB5, CHKA, CHPT1, CHRFAM7A, CHRM3, CHRNA1, CHRNA3, CHRNA9, CHST12, CHUK, CKB, CKMT2, CKS1B, CLTCL1, CLU, CMPK1, CNTRL, COL4A5, COL4A6, COL5A1, COL5A2, COL6A2, CPSF3, CPSF7, CPT2, CRH, CROT, CSGALNACT1, CSTF2, CTLA4, CTSK, CX3CR1, CYC1, CYP1B1, CYP27B1, CYP2C18, CYP2C8, CYP2F1, CYP39A1, CYP7A1, CYP7B1, DAPP1, DBF4, DCP1A, DCP1B, DCTN1, DCXR, DDB2, DEFB110, DEFB4A, DEGS2, DFFB, DGAT2, DGKE, DHODH, DNA2, DNASE2, DPM2, DPYD, DTX1, DUSP4, DUSP6, DUSP7, E2F3, ECH1, EGF, EGR1, EGR3, EIF2B1, ELK1, ELOVL3, EP300, EPB42, EPS15, ERBB2, ERBB4, ERCC2, ERCC4, ETFB, EXOC1, EXOSC2, EXOSC3, EXOSC4, EXOSC8, EXT1, EXTL3, F13A1, F7, FANCM, FARP2, FBXO5, FBXO6, FCER1A, FCSK, FES, FFAR4, FGA, FGF1, FGF10, FGF22, FGF23, FGF3, FGF4, FGF8, FGFR1OP2, FGFR3, FGG, FOXO1, FOXO3, FUT1, FZD6, FZD9, GABRA2, GABRA5, GABRG3, GALNS, GALNT7, GALNTL5, GAPDHS, GAS2, GATA5, GBP5, GCAT, GH1, GINS2, GJA3, GJB5, GMPR2, GNAI1, GNAI3, GNAL, GNB1, GNB2, GNB3, GNG10, GNG11, GNG3, GNG4, GNG5, GNG7, GNGT2, GNPNAT1, GOT2, GP9, GPAA1, GPC4, GPT, GRB2, GRIA3, GRIN2A, GRIN2B, GSPT2, GSTA4, GSTM4, GSTP1, GTF2A2, GTF2F1, GTF2H1, GTF2H2, GTF2H3, GTF2H4, H2AC7, H2AX, H2BC3, H3C14, H3C15, H4C15, HAO2, HDAC1, HDAC2, HEXB, HHIP, HK2, HK3, HLA-A, HLA-B, HLA-DMB, HLA-DPB1, HLA-DRB5, HLA-F, HMOX2, HNF1A, HNRNPA0, HS3ST5, HSCB, HSD11B2, HSD3B7, HSP90B1, HYAL2, IARS2, ICAM1, ID1, IDH3B, IFIH1, IFNA10, IFNA2, IFNA21, IGF1R, IGFBP3, IKBKB, IL15RA, IL1RAP, IL21R, IL2RA, IL4I1, IL5, IL5RA, IMMP2L, INPP5D, INPPL1, IPO5, IRS2, ITGA2B, ITGA3, ITGAL, ITGB3BP, ITPR3, JMJD7-PLA2G4B, JUNB, KAT2A, KCNA5, KCNJ1, KCNJ3, KCNMB3, KDELR2, KIF4B, KIR2DL2, KIRREL2, KLC1, KMT5A, KNG1, LAP3, LCK, LDHB, LEFTY2, LGMN, LIG1, LIMA1, LIMK2, LIPA, LMNA, LPCAT1, LPCAT4, LSM2, MAFA, MAFB, MAGOH, MAML1, MAML2, MAN1A1, MAN1B1, MAN2B2, MAP2K1, MAP2K2, MAP3K4, MAP3K7, MAP3K8, MAPK1, MAPK13, MAPKAPK2, MBTPS1, MCM2, MCM6, MCM7, MEN1, MGAT2, MKNK1, MLEC, MMP1, MMP2, MMP9, MNAT1, MTHFD1, MTR, MTTP, MUC7, MVD, MX2, MYF6, MYH13, MYH14, MYH3, MYH9, MYL4, MYL7, NARS1, NCBP1, NCK1, NCK2, NCOA2, NDST1, NEDD1, NEFL, NFKB2, NFKBIA, NLN, NMUR1, NOS3, NR6A1, NRF1, NRP1, NT5C3A, NT5M, NUP133, NUP188, NUP205, NUP42, NUP43, NUP50, NUP62, NUSAP1, OASL, OCRL, OGDH, OGN, ONECUT1, OR52I1, OR5P2, ORC1, ORC3, ORC6, P2RX5, P2RY11, PA2G4, PAFAH1B3, PAK2, PAK4, PAPSS2, PARD6A, PARN, PATL1, PAX6, PCCB, PCNA, PCSK9, PDCD1LG2, PDE11A, PDE1B, PDE6G, PDGFRB, PDHX, PDPK1, PDPR, PEDS1-UBE2V1, PELI3, PFDN2, PFKFB4, PFN1, PGD, PGF, PGM3, PHYH, PI4K2A, PIGG, PIK3CD, PIK3R2, PIP5K1A, PITPNA, PIWIL2, PLA2G10, PLA2G12A, PLA2G2A, PLA2G2C, PLA2G2E, PLA2G2F, PLA2G3, PLA2G4A, PLA2G7, PLCB1, PLCB3, PLCG2, PLD4, PMF1, PNPT1, POLB, POLD1, POLD3, POLE2, POLR1C, POLR2A, POLR2E, POLR2F, POLR2G, POLR2H, POLR2K, POLR2L, POLR3A, POLR3B, PPA1, PPA2, PPARGC1B, PPP1CC, PPP2R1A, PPP2R1B, PPP2R5A, PPP2R5C, PPP2R5D, PPP3R1, PPP3R2, PRDM4, PRDX6, PRF1, PRKAA1, PRKAB2, PRKACG, PRKCD, PRKCG, PRKDC, PRLR, PROKR1, PROS1, PRPS2, PSMA1, PSMA2, PSMA3, PSMA4, PSMA5, PSMA6, PSMA7, PSMB1, PSMB2, PSMB3, PSMD8, PTCRA, PTGES2, PTGFR, PTK2, PTS, PYCR1, RAB6A, RAC1, RAC3, RAD52, RAET1E, RAF1, RAN, RAP1GAP, RASGRP2, RBBP4, RFC2, RFC5, RHOB, RICTOR, RIPK2, RNASEH2B, RNF135, RNPS1, RPA1, RPA2, RPL36, RPL36AL, RPS27A, RPS6KA6, RYR2, S100A12, S100B, SCD, SCD5, SCN4A, SCP2, SEC11C, SEC24B, SEC61A2, SEMA3A, SEMA7A, SF3B1, SH3GL2, SHC3, SIKE1, SKA1, SLC17A7, SLC22A8, SLC25A1, SLC27A2, SLC2A1, SLC2A7, SLC30A2, SLC35A1, SLC39A10, SLC43A2, SLC6A1, SLC6A12, SLC6A20, SLC6A3, SLC7A11, SLC7A8, SLC7A9, SLCO1B3, SMAD7, SMARCD3, SNAI1, SNW1, SOCS1, SOD2, SOS1, SPCS1, SPRY4, SPTAN1, SRC, SRM, ST3GAL3, ST8SIA2, STAT3, STIM1, STIP1, STK11, STRADB, STX7, STXBP1, SULT4A1, SYNE2, TAB2, TAB3, TAS1R3, TBL1X, TBX5, TCP1, TCP11, TFDP1, TGFBR2, TGIF1, THEM4, TIAM2, TINF2, TLN1, TLR2, TLR6, TMEM97, TMOD1, TNF, TNRC6A, TP73, TPBG, TPH1, TPK1, TRMT11, TUBA3D, TUBA4A, TUBB2A, UBA52, UBE2D1, UBE2S, UGDH, UGT1A5, UNG, UROD, VAMP2, VAV3, VEGFB, VPS37D, VTA1, WNT10B, WNT5B, WNT9B, WWP1, XPO1, ZBTB10, ZNF473

Column: CAS-112-4377-s001.xlsx-Supplementary_Table_8-Unnamed_15
Caption: Research [JFCR]. Clinical information of samples analyzed in this study is shown in Table **[Link]**  Supplementary Material  Click here for additional data file
Genes (660): AATF, ABCB11, ABCD2, ABCG5, ABL1, ACADM, ACD, ACER2, ACOX2, ACP2, ADCY3, ADCY5, ADCY6, ADCY7, ADCY9, ADGRE1, ADH1A, ADH1B, ADH1C, ADH4, ADRB3, ADSL, AFMID, AGK, AGMAT, AGO1, AGPAT1, AGRN, AGXT2, AKR1B1, AKR1D1, ALDH18A1, ALG12, ALOX15B, AMPD3, AMPH, ANAPC1, ANAPC11, AP1S1, AP2B1, AP2M1, AP3S1, APH1B, APIP, APOC2, ARF1, ARHGEF12, ARHGEF6, ARSA, ATF3, ATM, ATP1A4, ATP1B1, ATP2A2, ATP5MC3, ATP5PO, ATP6V0A4, ATP6V0B, ATP6V0C, ATP6V1E1, ATP6V1G3, ATR, B2M, B3GAT2, B3GNT6, B4GALT4, B4GALT5, BCAT2, BIRC2, BIRC3, BLK, BMPR2, BRAF, BRCA2, C3, C4BPB, CA14, CAB39L, CACNA1B, CACNG6, CAMK2A, CAMK2D, CASR, CBL, CCL13, CCL5, CCR2, CCT3, CD14, CD274, CD3D, CD3G, CD4, CD44, CD86, CDC25B, CDC26, CDC45, CDC6, CDH18, CDK1, CDK5R1, CDKN1A, CDKN2C, CEL, CENPP, CEP43, CGA, CGB8, CHKB, CHMP3, CHRM5, CHRNA2, CHRNA4, CHST7, CHUK, CISH, CKS2, CLCN3, CLDN18, CLDN8, CLNS1A, CLP1, CNOT11, COL1A1, COL4A6, COL5A2, COL6A3, COMP, COX5B, CPSF1, CPSF2, CPT1A, CREB1, CREB3, CREB3L1, CREBBP, CRK, CS, CSNK1D, CSTF3, CTCF, CTPS2, CTSL, CUL1, CX3CR1, CXADR, CXCL13, CXCL9, CXCR4, CYC1, CYP27A1, CYP2A6, CYP2C18, CYP2C9, CYP3A4, CYP8B1, DBNL, DCLRE1C, DCTN2, DCTN3, DDIT3, DDO, DEFB105A, DEFB112, DEFB118, DGKZ, DHFR, DIABLO, DIAPH1, DIS3, DLL4, DNM2, DOLK, DPYD, DSG1, DTX4, DUSP6, DUSP7, DVL2, E2F1, E2F4, EBP, ECI1, EGFR, EGR3, EI24, EIF2AK2, EIF2S3, EIF3E, EIF4A1, ELK1, ELOC, ELOVL4, ENOPH1, ENPEP, ENPP7, EPHB4, ERBB2, ERCC2, ERCC3, ERCC5, EREG, ETFA, ETFDH, EXOC2, EXOSC1, EXOSC5, F7, FABP4, FAR2, FBL, FBXO4, FEN1, FER, FGA, FGB, FGF1, FGF17, FGF2, FGF20, FGF23, FGF4, FGF5, FGF9, FGFR1, FGFR2, FN1, FOS, FOXA3, FOXH1, FOXO1, FOXO3, FUT8, FYN, FZD7, GABARAPL2, GABRA3, GABRA6, GABRR1, GALT, GC, GCNT4, GEMIN5, GFPT1, GFPT2, GGT1, GH2, GJA4, GJB7, GK, GNAI2, GNAL, GNB2, GNB3, GNG10, GNG11, GNG13, GNG3, GNG4, GNG5, GNG7, GNGT1, GNL3, GOT1, GPC3, GPC4, GPC5, GPI, GRB2, GRIA4, GRIN2C, GRM1, GSK3A, GSTM1, GSTZ1, GTF2F2, GTF2H2, GTF2H3, GTF2H4, H2AC19, H2AX, H2AZ1, H3-3A, HADH, HADHA, HARS1, HES1, HEXA, HEY2, HGS, HIF1A, HK1, HK3, HLA-B, HLA-C, HLA-DMA, HLA-DMB, HLA-DQA1, HLA-G, HMGCR, HS3ST1, HSD17B4, HSPA1A, ID2, IDH3G, IDUA, IFNA1, IFNA14, IFNA17, IFNA4, IFNAR1, IFNGR2, IFRD1, IGF1R, IHH, IKBKB, IKBKE, IL15, IL1RN, IL22, IL2RB, IL5RA, IL7R, ILK, INPP5B, INPP5K, INPPL1, INS, IRAK1, IRF1, IRS2, ISL1, ITGA2B, ITGA9, ITGAV, ITGB3, JUNB, KCNA6, KCNH5, KCNJ1, KCNJ2, KCNJ4, KDSR, KIDINS220, KIF11, KIF2C, KIR2DL3, KITLG, KLC3, KLHDC3, KPNA1, KRT19, L1CAM, LARS2, LCAT, LDHB, LDHC, LGMN, LIG1, LIN54, LUM, LZTS1, M6PR, MAD2L1, MAGOH, MAN2A1, MAP2K1, MAP2K2, MAP2K4, MAP3K4, MAP3K7, MAPK1, MAPK11, MAPK3, MAPK8, MAPRE1, MARS2, MCEE, MCM2, MCM3, MCM7, MEN1, MERTK, MET, METTL2B, MGAT4B, MGST1, MMP10, MNAT1, MOCS3, MT-CO2, MTR, MUC13, MVK, MYBPH, MYD88, MYH10, MYH6, MYL12B, MYOD1, NAGLU, NANS, NCBP1, NCF4, NCK2, NCSTN, NEIL1, NELFCD, NEU3, NEUROD1, NFIL3, NFKBIA, NFKBIB, NFYA, NGEF, NMRK1, NOS3, NOTCH1, NPAS2, NR3C1, NRCAM, NUMA1, NUP107, NUP210, NUP62, OR51D1, OR5P3, ORC2, ORC3, P2RY13, P4HA1, P4HB, PABPC1, PABPN1, PACS1, PAK1, PANK2, PAPPA, PAPSS1, PCSK1, PDE1A, PDE9A, PDP2, PDPK1, PEX13, PFDN4, PFKFB2, PFKL, PFN2, PGF, PHGDH, PHLPP1, PIAS2, PIGQ, PIGU, PIGX, PIK3CG, PIM2, PLA2G10, PLA2G12A, PLA2G2D, PLA2G2E, PLA2G4A, PLA2G5, PLA2G6, PLAU, PLCB1, PLCB4, PLCG1, PLG, PLXND1, PMEPA1, PMM1, POLA1, POLD1, POLD2, POLR2A, POLR2B, POLR2F, POLR2H, POLR2J2, POLR2K, POLR2L, POLR3B, POLR3E, POMC, POU2F1, PPBP, PPP2CA, PPP2R1B, PPP2R3B, PPP2R5A, PPP2R5B, PPP2R5D, PPP2R5E, PPP3CC, PRCP, PRDX4, PRELP, PRKAA1, PRKACA, PRKAG1, PRKAR1A, PRKCE, PSMA2, PSMA3, PSMA4, PSMA5, PSMA6, PSMA7, PSMA8, PSMB1, PSMB2, PSMB3, PSMB4, PSME3, PTGIR, PTH2, PTK2, PTPN1, PTPRN2, RAB3A, RAC1, RAC2, RAD23B, RAD50, RAF1, RANBP2, RAP1A, RARS2, RASGRF1, RASGRP2, RBCK1, RBKS, RBL1, RBPJ, RBX1, RFC3, RFC5, RFNG, RGS17, RHOG, RHOV, RIGI, ROBO1, RPA1, RPA2, RPA3, RPL36, RPS13, RPS27A, RRAS2, RXRB, S100B, SAA1, SCARB1, SCD, SCN5A, SDHA, SDHB, SEC11A, SEC11C, SEC13, SEC31A, SEC61A1, SEC61A2, SEMA5A, SERPINB5, SF3A3, SHC1, SIPA1, SIPA1L1, SLC16A8, SLC17A8, SLC18A1, SLC25A10, SLC27A6, SLC2A6, SLC30A3, SLC30A8, SLC32A1, SLC34A2, SLC38A4, SLC39A8, SLC44A2, SLC44A3, SLC4A1, SLC4A4, SLC6A2, SLIT2, SMAD1, SMC1B, SMURF2, SNAPIN, SNU13, SNW1, SOCS3, SPCS2, SQSTM1, SREBF1, ST8SIA5, STAT5A, STK11, STK3, STX16, STX3, SULT1E1, SYK, SYNE1, SYNJ2, SYT1, TAB2, TACR1, TAF11, TAT, TBCB, TBL1XR1, TEAD1, TECR, TGFBI, THBD, TIMM23B, TLN1, TNFAIP2, TNFAIP3, TNNC2, TP53, TPH2, TPO, TRAF6, TREH, TRIB3, TRPC3, TUBA3C, TXN, TXNL4A, UBE2C, UBE2D2, UBE2O, UCKL1, UGP2, UGT1A9, UNC93B1, UROS, UTS2, VAC14, VAMP2, VAV2, VAV3, VCL, VWF, WASL, WFS1, WRAP53, XPC, XRCC4, YES1, YWHAB, ZNF267

Column: CAS-112-4377-s001.xlsx-Supplementary_Table_8-Unnamed_16
Caption: Research [JFCR]. Clinical information of samples analyzed in this study is shown in Table **[Link]**  Supplementary Material  Click here for additional data file
Genes (639): ABCB10, ABCB11, ABCD3, ABCG1, ABCG8, ACP5, ACSL6, ACSM1, ACTN2, ACVR1B, ADA, ADCY3, ADCY5, ADCY6, ADCY7, ADCY8, ADCY9, ADCYAP1, ADD1, ADH4, ADH5, ADM, ADRA2A, ADRB3, AFMID, AGPAT2, AKAP13, AKT1, ALDH3B1, ALDH7A1, ALDOA, ALOX15, ANAPC2, ANAPC7, AP2A1, AP2S1, AP3M1, AP4E1, APH1A, APOC3, ARHGEF12, ARHGEF16, ARHGEF18, ARL3, ARRB1, ARRB2, ARSB, ARSI, ATF4, ATIC, ATP1A2, ATP1B1, ATP1B2, ATP1B3, ATP2A2, ATP6V0B, ATP6V1C1, ATP6V1D, ATP6V1G3, B2M, B3GALT6, B4GALT1, B4GALT3, B4GALT7, BAX, BCAR1, BCAT1, BCKDHA, BCO1, BGN, BHMT, BRAF, BRCA2, BRF2, BUB1B, C1QA, C1QBP, C4A, C9, CACNG7, CALM1, CAMK2B, CAP1, CASP1, CCL11, CCL27, CCL4, CCN2, CCNA1, CCR10, CCR2, CCR3, CD247, CD3E, CD74, CD83, CDC25C, CDC40, CDK1, CDKN1A, CDKN1B, CDKN2D, CEP250, CERS6, CHAT, CHRNA3, CHRNA5, CHRNA6, CHST6, CHSY1, CLASP1, CLDN22, CLTA, CNBP, CNOT6, COL1A2, COL4A1, COL5A1, COL6A1, COL9A1, COX4I1, CPA3, CPSF1, CPT1B, CREB3L1, CREBBP, CRK, CSAD, CSK, CSNK1E, CTNNA1, CTSS, CXCL13, CXCL8, CXCR2, CXCR6, CYC1, CYP2C18, CYP2S1, CYP39A1, CYP3A5, CYP3A7, CYP7B1, DCBLD2, DCX, DDC, DDX11, DEFB106A, DEFB113, DGKD, DHDH, DHFR, DHODH, DIABLO, DMGDH, DOCK2, DPYS, DRD1, DSG2, DUSP7, E2F3, E2F5, ECHS1, ECT2, EDC3, EDC4, EIF3K, EIF4A1, EIF4A2, EIF4EBP1, ELK1, ELOB, ELOVL5, ELOVL6, ENAH, EPN1, ERBB3, ERCC2, ERCC3, ERCC6, ETFB, ETNK1, EXOSC5, EXOSC7, F10, F9, FADD, FARSB, FCGR2B, FES, FGB, FGD3, FGF10, FGF18, FGF2, FGF3, FGF5, FGF6, FGFR3, FGFR4, FGG, FOS, FOXO3, FTH1, FZD1, FZD2, G0S2, G6PC2, GABBR2, GABRA4, GABRB1, GABRR2, GALNT11, GBA3, GC, GCNT2, GGT7, GHR, GJA5, GJC2, GLUD1, GMPR, GNAI1, GNAI3, GNB1, GNB3, GNG10, GNG11, GNG13, GNG2, GNG3, GNG4, GNG5, GNG7, GNGT1, GNGT2, GOT2, GP1BA, GPC1, GPC5, GPD1, GPR119, GPT2, GRB2, GRIN2B, GRIN2D, GRIP2, GSN, GSTM4, GTF2H1, GTF2H3, GTF2H4, GUSB, H2AC8, H2AZ1, H2BC5, H3-3B, H4C15, HACD1, HADH, HADHB, HBEGF, HCCS, HES1, HEXA, HEXB, HK1, HLA-B, HLA-C, HLA-DMA, HLA-DQA2, HNF4A, HNRNPA0, HNRNPD, HPSE2, HS3ST3B1, HSD11B1, HSD3B1, HSD3B7, HSP90AB1, HYI, IAPP, IARS1, IBSP, ICOS, ICOSLG, IDH3A, IDI1, IFIT2, IFNA16, IFNA5, IFNAR2, IFNG, IGF1, IKBKB, IKBKG, IL10, IL10RB, IL2RG, IL6, IL9, INPP5E, INPPL1, INS, IRAK1, IRAK2, IRF8, ITGA11, ITGA2B, ITGA5, ITGAM, ITGB3BP, ITK, ITPR3, JAG1, JAK1, JMJD7-PLA2G4B, JUN, KCNA7, KCNG2, KCNJ3, KCNJ5, KCNMB4, KIF2C, KIFC1, KIRREL3, KLF4, LCK, LDHA, LDHD, LDLR, LEP, LMNA, LPCAT2, LPIN3, LRIG1, LY96, MAGOH, MAP2K1, MAP2K2, MAP3K8, MAPK13, MAPK3, MAPK9, MAPKAPK3, MBOAT2, MCEE, MCM2, MCM3, MCM4, MDH1, MDM2, MED19, MGAT1, MGAT4A, MGLL, MGST3, MIF, MKRN3, MLH1, MLST8, MMP11, MMP9, MNAT1, MRI1, MSN, MT-CO1, MTMR1, MTOR, MUC3B, MYC, MYH1, MYH11, MYH7, MYH8, MYH9, MYL9, MYOG, NCBP1, NCOA3, NCOA6, NCSTN, NDUFS7, NFX1, NFYB, NKX2-2, NME6, NMNAT3, NOLC1, NOS2, NR1D2, NR4A1, NRAS, NRBP1, NRP1, NRP2, NSDHL, NT5C1A, NUP188, NUP35, NUP43, NUP62, NUP88, OAS3, OGDH, OR2J2, OR8I2, ORC1, ORC4, OSBP, OXA1L, P2RY12, PAK2, PAPOLA, PAPOLB, PATJ, PCNA, PDE1B, PDE2A, PDPK1, PDX1, PELI3, PERP, PEX14, PEX26, PFDN5, PFKM, PGAP1, PHLPP1, PIGM, PIGV, PIK3C2A, PIK3C3, PIK3CA, PIK3R1, PIP4K2B, PIWIL1, PLA2G10, PLA2G2A, PLA2G3, PLA2G4B, PLA2G4C, PLA2G5, PLCB2, PLG, PLK1, PLOD2, PMM2, POLA2, POLD1, POLD2, POLD4, POLE2, POLR2A, POLR2B, POLR2C, POLR2G, POLR2I, POLR2K, POLR2L, POLR3B, POLR3D, POLR3E, PPP2CA, PPP2CB, PPP2R5B, PPP2R5C, PPP2R5D, PPP2R5E, PPP3CC, PRIM1, PRKAA2, PRKACA, PRKACB, PRKAR1B, PRKCH, PRKCQ, PSENEN, PSMA1, PSMA3, PSMA4, PSMA5, PSMA6, PSMA7, PSMB1, PSMB2, PSMB3, PSMB4, PSMB5, PSME4, PTGDR2, PTPN6, PTS, RAB27A, RAC2, RAD23B, RAF1, RANBP2, RARS1, RASGRF2, RBL2, RELA, RFC4, RHCE, RHOA, RIPK1, RPA1, RPA2, RPA3, RPA4, RPL35A, RPRM, RPS2, RPS6KB1, RRM1, RRN3, RXRB, RXRG, SAA1, SAR1B, SCD, SCLY, SCN7A, SCP2, SDC1, SDHB, SEC31A, SEC61B, SEL1L, SELENOS, SEMA3E, SENP2, SERP1, SERPINA5, SERPINE1, SETMAR, SF3B2, SF3B6, SHC1, SHROOM2, SLC17A5, SLC18A2, SLC29A2, SLC30A5, SLC34A3, SLC39A7, SLC44A5, SLC5A7, SLC6A14, SLC6A15, SLC6A3, SLC7A11, SLCO1B1, SLIT2, SMAD6, SMO, SMURF1, SNRPB, SOCS1, SOS1, SPARC, SPC24, SPCS3, SPHK1, SPO11, SPR, SPTBN1, SQSTM1, SRPRB, ST3GAL1, ST6GALNAC3, STAT5B, STK4, STRADA, STX11, STX7, SUPT16H, SYNE2, SYT1, TAB2, TAB3, TAF12, TAS2R5, TBL1X, TBXA2R, TEAD4, TERF1, TGFA, TGFB1, TGM1, THEM4, TIAM2, TIMM17A, TIMM8A, TK1, TKFC, TLN1, TLR3, TM7SF2, TNNC1, TP53BP1, TPR, TRAF3, TRAT1, TRIM9, TRPC6, TSC1, TSHB, TUBA4A, TUBB2A, TUBGCP5, TUSC3, UBA52, UBE2D3, UBE2M, UCP1, UGDH, UGT2B11, UGT2B4, UPB1, UPF2, UQCRQ, UST, VAMP2, VARS2, VAV1, VCAN, VPS37C, VWF, WASF2, WNT9A, WNT9B, XRCC5, XRN2, YAP1, YWHAB, ZFP36L1, ZFPM1, ZWINT
